Gene lists read by software from the paper's tables and supplementary files (Rummagene). Names were converted to human gene symbols, whatever the organism studied; row order is not kept.

Genes (228): ADAT2 AKAP9 AAAS ABCB1 ADAM9 AGGF1 ACAP1 ACAD8 ABCF1 ADCY9 AFAP1L2 ACSS1 ABI2 ACOX1 ACSBG1 DESI2 ACP1 ABHD12 ABCB10 AIFM1 ADAR ALAS1 ACTN4 ACBD4 ACSL5 AEN AATF ABRAXAS2 ANKEF1 ACTL10 AHI1 ACAD9 ABI3BP AKIP1 ABCD2 ADGRG1 ABCC2 ACAA1 ACAA2 ACAT1 CFAP44 AIMP1 ACAP2 ACOT1 ACSS2 ABHD16A A2M ACOT13 ABHD2 ACVR1C ACYP1 ABCA5 A1BG AKTIP ACBD3 ABR AGFG1 ABCC5 ADGRE2 ABHD17B ABCC1 ACACB ADAM10 ABTB1 ACTG1 ACP2 ABHD5 ADPGK ABCB7 ABCB8 ABCD3 ACTN1 ADRB2 ANKRD9 ADPRM ABCG2 ACP6 ACTL6A ACSF3 ACER3 ACHE ACTR6 AAK1 AGPAT3 ABHD14B ACAT2 ALDH7A1 AGPAT4 ADAM17 ANAPC1 ABHD18 ABHD1 ABHD11 AAR2 ACBD5 ABCD1 ADAM12 ACE ACOX3 APOL6 ACVR1B ACOT2 AMBRA1 ABCG1 ACTR1A ABHD14A AARS2 ADO ABCE1 ABCA3 ADARB1 AFG1L ADAMTS6 ACP5 ABAT ABHD6 ABHD3 ABT1 AAMP ADK ADCK1 ABI1 ADM ABRACL ABLIM2 ACY1 ACADM ABLIM1 AAGAB AGTPBP1 ADCK2 ACO2 AHNAK ABHD10 ADGRE1 ADD3 CCDC97 ADAM8 ABHD8 AEBP1 ADAM23 ABHD17C ACVR2A ACTR10 ABCF3 ACSL1 ACTR3B AACS ADAMTS4 ACAP3 ATP23 AHR ADGRG5 AASS ACIN1 ACBD6 ADIPOR2 ACTB ABRAXAS1 ACRBP CAPN15 ABCA2 ADGRB2 ABCB6 ADD2 ABHD4 ABCC10 ADAM22 AASDHPPT AKT2 AFDN ABCC4 AHDC1 AARSD1 ACADVL ABTB2 ABHD13 EIPR1 ADA2 ALAS2 AAMDC AMMECR1 ABHD15 FBXL16 ABCF2 AGK ACOT8 ACOT9 ABCA7 ABL1 ABHD17A AASDH AKIRIN2 AFF3 ADCY4 ACOT7 ACO1 ACD ACSL4 SELL AFF4 ABCD4 ACTR5 AIF1 ACADSB ACCS ANKRD13D ABCC6 AHCY ACYP2 ABI3 ACP4 ABCB9 ACSM3 AGBL3 ACACA AKAP5 ACVR1 ADAM19 AIMP2 ADCY3 AK9 ADGRE5 ACKR3 AGPAT1 ALG10 ABO ABCA1
Column: BLOODA_ADV-2025-015894-mmc3.xlsx-Gene_Sets-Unnamed_2

Genes (303): ACSL5 ABHD17A AASDHPPT ACAD8 ACTL10 NDST2 ABHD15 ABL1 ALYREF MIEF1 ABCG1 ABCD2 ABCC2 ACSF2 ABHD14A AP2A2 ACY1 ACP5 AGBL5 AKIRIN1 AMIGO2 ADSL ACVR1C AHNAK AKR1B1 AP2B1 ACRBP AMPD3 ABCA2 ADPRH AIDA ADGRE5 ABCD4 MAPDA EMC4 MSRB1 ADAT2 ABHD11 ALS2CL ACAA2 AKAP1 ADGRB2 ANKS1A ACP6 ACHE AIM2 AKT3 AGL ADAM28 ACSL4 ACADVL ACTL6A AIF1 AFMID ABCB10 ADCY7 ADAM17 AFTPH AK5 ABI1 AGFG2 ADA2 ADHFE1 ACOT13 ADAT3 ACER3 ACTR3C ADD2 AKT1 ADRM1 ACSS1 ABHD12 ADAM10 AKAP5 ABCF2 ACO1 ADIPOR1 ABCA3 ACSBG1 AQP3 AMT ADRB2 ANKRD10 AHCTF1 AHI1 ALDH4A1 ACCS AEN ABCG2 ALG11 ANKZF1 ANAPC4 ABRAXAS1 ABTB1 ARFGEF2 SATB1 ABR ADGRG5 ANKRD33B ABCB9 AGPAT2 ABHD17B ALDH3B1 ACSF3 ACTR1A ADNP2 ADA ACOT9 ABHD14B ABI3 ADAR ADIPOR2 ACTR6 ALG2 ADAM19 AGGF1 AHCYL2 ADI1 APRT AGPAT5 AGK AEBP1 ADGRL1 ACADSB APH1B AGPAT4 ANKRD13D AIFM2 ACAP1 AMZ2 ADAMTS10 ABHD4 ADORA2B ADGRF3 ANKDD1A ACAP3 ABCD1 ACTN4 ADAMTS4 ABHD17C AGTRAP ABCC4 ACADM ALKBH8 ALDH2 ABCB6 ACP1 ACOT2 AKIP1 ABHD10 ALG10 AGAP3 ABCA7 AIMP1 ACER1 ACTR1B ANGEL1 ABHD1 ACLY ABCC10 ACOX3 ALG10B AGO3 ADGRE1 ADAP2 AK1 AHCYL1 AGFG1 AKNA ACOT8 ACTA2 ACTG1 ADCY3 AGRN ANLN AKAP9 ADAM15 ACE ACBD6 ACTR3 ADM ACAP2 AGO2 ALKBH3 ASB6 ALG13 ANP32B ACAT1 ACSL3 ACOT4 ACD ABHD6 AHCY AIG1 AARSD1 ADGRG1 ADAM23 ACACB ACVR1B ABCF1 AATF ADAMTSL4 ABHD13 APOBEC3B ADCK1 ADH5 ALCAM ADPRM AK2 ACTR5 ADAMTS6 ABCA1 ARHGEF9 AEBP2 ACTR3B ACSS2 ACVR1 ADAMTS1 ANGPT2 ARHGAP1 ABRAXAS2 ADCK2 ACBD3 ABL2 ACADS ANGEL2 ADCY4 ACVR2A AAGAB AK3 ACTN1 ABHD2 ALOX5 ACP2 ADAM12 ADARB2 ABCC1 ANK1 ABCC5 AGPAT1 ANAPC11 ADGRA3 ANKRD17 ACAT2 ABI3BP ADK ACBD4 ADAM9 ACSL1 ABHD5 AFF1 ACKR3 ABCE1 ACP4 ACOT7 ADCY9 ADAM8 AHDC1 ADPGK ALPK1 ABI2 ALDH18A1 AGO1 ACO2 ACAA1 AJAP1 ANKRD22 ABCD3 ACYP2 CARD19 ABT1 ADO AAMP ABCC6 AFF3 ACOX1 ABHD8 ALMS1 ACSM3 CTNS ABCF3 AFDN HACD3 ANKH AIFM1 ADD3 ABLIM1 ABCB7 ACAD10 AKAP17A ACYP1 ADARB1 AHR ACACA ABCB1 ABTB2 ACTB ACSL6 HACD4 ACBD5 ACAD9 ACTR10 ADAMTSL5
Column: BLOODA_ADV-2025-015894-mmc3.xlsx-Gene_Sets-Unnamed_3

Genes (369): APPL2 AKR7A2 ANK1 ARL2 ABCF1 ADCY9 AEBP1 ACAT1 APOL1 AGMAT ABRAXAS2 ACER1 AKAP6 AKIP1 ABCG1 ADGRB2 ADAM10 ANPEP AMOT ANKIB1 ACSBG1 ACAA1 AKAP13 ACTR1B AKT1 MSS51 ACKR3 AMPD3 ACVR2A ABHD17A ANKRD24 AKAP8 ALOX5AP AFG3L2 AGAP1 ADPRM ALDH8A1 ACOT2 ACOT4 ADGRE2 ADRB2 ACVR1C ADD2 AKAP1 BCAR3 ADGRE1 ALG3 AIFM1 ABL2 MAPDA ARHGEF12 ABHD2 ADA ANKRD50 AGO3 ARHGAP18 AK5 ACTR6 ADCY7 ALS2CL ACP6 AKR1A1 AKAP8L ADAR AP5Z1 AKAP7 ACRBP ANAPC15 ANKRD11 AMMECR1L ADAM22 ACTR10 AOAH ARHGAP17 AFDN AHNAK ADAM17 AGO4 ACAP2 ABHD14B AMT ADAM15 ANKRD26 ARAP1 AP1B1 ACTN1 AKAP11 AKR1C3 ABHD11 ACSL1 ABCD3 ACSS2 AMD1 ABI3BP ABCB9 ARHGEF37 PPM1K ABHD10 ABHD6 ABTB1 ABHD14A ALDH18A1 ACADVL ALDH3B1 ADH5 RNASEL ACSL3 ANXA4 ALDOA AKT3 ACYP1 AXL AP5B1 ACSF3 ADK ALCAM AK3 ACOT7 AGPAT4 AHSA1 AGFG1 APBA2 ACTR3 ARG2 ABHD12 ARID5A ANLN ACTL6A ABT1 ALYREF ANKRD44 ARHGDIB AKIRIN2 AP3M2 ADCK1 AGA ADAM12 AK2 ARHGAP21 ACOT13 ADCK5 ACO2 ACO1 AFTPH ABRAXAS1 ABI2 AFMID ANTXR2 AP3B1 ADAT3 ANAPC16 ACTR8 ABR ALKBH5 AKR1B1 ADGRG1 ACOT9 AQP9 ARHGAP33 ANXA2 ACAT2 ACCS ABCG2 AKR1E2 AKT1S1 ALG8 ABHD3 ALOX5 ADD1 ACAP1 ADAMTS6 APOBEC3G ADORA2A ASB13 ADNP2 ADIPOR2 ABLIM2 ALDH1B1 AGO1 ACD ARHGAP11A ADORA2B ACACA ACSL6 ACADM APOBEC3C ANO8 ACTR2 ABHD5 ACBD4 ACP1 ALG14 ADGRE5 ABHD16A AIMP2 EMC2 ACOT8 KATNB1 AFF3 ACY1 AJAP1 ACBD3 AQP3 AFAP1 ABRACL AHCY ANKRD31 ARFIP2 AGPAT1 ALAS1 ALG13 ADGRG5 AMZ2 ADAM19 ADD3 ACOX3 ALKBH1 ACAD8 ACSL5 ACOX1 B4GALT4 ATMIN ALPK1 ACSS1 AHCYL2 ALDH7A1 ACSF2 AK1 ADAM28 ACTN4 ADARB1 RAB35 AGTPBP1 AMIGO2 NOTCH2 ACTG1 ADGRL1 AGPAT5 ADGRV1 ARHGAP8 ALKBH8 ADIPOR1 ACVR1 ADHFE1 ALG2 ACTB AP4B1 ABHD1 ADAT1 ADM ACIN1 AGFG2 BEX1 ARHGAP31 AKAP10 AIF1 AP1G2 ARHGAP26 AMDHD2 AMN ARID3A AHCTF1 ARHGEF2 ANKS1A ABHD4 ALG5 APOBEC2 ACTR3B ADGRA3 ADSL ABCB6 ARHGEF5 ABI3 ABTB2 ANKHD1 AGL ALMS1 ANKRD37 AMACR AARS2 AGO2 LEF1 AKT2 ARFIP1 ACP2 MSRB1 AGPS AMZ1 ANKRD49 ADCY3 ARSK ANXA1 ADAT2 ANKH ACP5 AHCYL1 ACVR1B ADCY4 ACE ABHD17C ALDOC ADPGK ACHE ABHD8 ABCD1 ACAD9 ABHD15 ANK3 ARID4B ALDH6A1 APOM ALDH3A2 AKIRIN1 PRPF39 AP2M1 ACBD6 ABL1 ANKZF1 ALPK2 ADAMTS10 ADAM9 AIDA ACVR2B ANKRD12 AIM2 AFF4 ACAA2 AFG1L ARHGAP19 ABCE1 ABI1 ADAMTSL4 ADAP1 ALAD ADO ACTR1A ACBD5 AMPH AEBP2 AJM1 ANAPC11 ALDH5A1 ANKRD17 ALDH2 ACYP2 ADPRH ALG12 ADAM8 AIG1 ACADS ACER3 ADA2 AHI1 PRKRA AGBL5 ALDH9A1 ABLIM1 AHR AFF1 AIP ACSL4 ABCB1 HACD4 ALKAL2 ADRA2B AKAP9 AGRN ANKRD42 ADAMTSL5
Column: BLOODA_ADV-2025-015894-mmc3.xlsx-Gene_Sets-Unnamed_4

Genes (401): AKNA AKT2 ARL6IP6 AKR1C1 ARPC5 AFG3L2 ATP11C AP3S1 ADI1 ANKRD37 AMDHD2 ACTR3B ACAP1 AKT3 ARF3 AHDC1 ACTR2 AMMECR1L AFF3 ACTL10 ACOX1 ACTB ARHGAP8 AKAP13 AK5 PPP2R1A ADCY9 APLF AGO2 ANKRD28 ACVR1C AKIRIN1 BIK ARRDC2 AKAP8 AGFG1 BCAR3 ABHD8 APEX1 ADAM9 ARHGEF39 ACVR2B ANXA11 ARHGAP18 BLOC1S3 AIF1 ADNP2 ARAP2 AMMECR1 ACO2 ANKRD10 BCL11B ALOX5AP ACSL3 ADAP1 ARHGEF28 ACADSB PSPN ARID5A AMOT ALG12 ACOT2 ACAA1 AGL ABHD16A AGPAT1 AGRN ACSL4 ANKRD6 AHR ALDH1B1 ASCL2 ANKAR ADA AHNAK AMZ1 ALPK1 ANKRD33B ACP5 ADGRV1 ARID1B B3GNT8 ADGRA3 ARVCF AKAP3 AP1B1 ADGRL1 ABL2 ADAT2 ACY1 APMAP AHSA1 ABT1 ADPGK ADAMTSL5 ALG8 AP1S1 AGPAT3 ATG16L1 AHI1 AGMAT ALDH2 APBA3 AK2 AP1M1 AKAP17A AHCY ASPHD2 ARHGEF2 AGK ACBD6 AMPD3 AKR7A2 ANKRD44 EMC4 AMPH ACSL5 ACP1 ABCG1 APOL2 AGA ADGRE5 AEBP1 ALDH18A1 ADM PLCB2 ALOX5 ALDH3B1 AIMP1 AP3M2 ARL16 AMACR ANXA4 AMPD2 ANKRD13B ACIN1 ACTN1 ACTR1B ADCK1 ANKRA2 ACCS AGBL5 ARGLU1 AGO1 ALKBH7 ADAMTS10 ARHGEF26 ADAM28 ACO1 ACAA2 AIFM2 ALYREF ADD3 AFTPH ARG2 AKAP8L ADAM17 AP5B1 ANKHD1 AEN ACADVL ALG14 ANXA2 ACTG1 ASNS ADRB2 ACVR1B ABRAXAS1 ADTRP ARHGAP45 APP ALAD RNF14 AGPS ACSL1 ANGEL1 AMZ2 ACACA AGER ALAS1 ANO6 AHCTF1 ARID5B ANKRD16 AREG ADAM19 ANXA5 ATP6V0A1 APOL6 AFDN ASAP1 ARF1 ADARB1 ADSL ABI1 ADCY7 ALDH9A1 ASXL1 PRMT3 AGFG2 AP1AR ACSBG1 ARHGAP10 ADHFE1 ABHD17A AGO4 AP5S1 ALKBH8 ADA2 PSMA2 ATF2 ATXN3 ACD ALDOA ANK1 ACTR3 ALDH1A1 ADARB2 ALS2CL ADK AK1 ALKBH1 AP4E1 ADAMTS17 ACTR3C ADAM8 ALG1 ANKRD17 ARHGEF40 AMBRA1 ACYP1 ACLY ADGRE1 ABRAXAS2 ADD2 AKIRIN2 AFAP1 AKR1B1 ANKMY2 AEBP2 ADAR ADO ACOX3 AFG1L ACOT13 AKIP1 P2RX1 CAMK4 APIP ANLN ANKS1A PCGF1 AMN1 ANAPC16 B4GALT3 ALG6 ACSF2 ALDH3A2 AGO3 ALDH16A1 ANKRD11 ANP32B ADPRH NECTIN3 ALG2 ANKRD36C AP2A1 ABHD6 ARHGAP27 ALG10 APOL1 ARFRP1 ATP8B2 ANAPC10 ABR ADNP ANO8 AFF1 ADD1 AGPAT5 ATAD2B AKT1 AHCYL1 ANKLE1 ANPEP ARHGEF11 ADAMTS6 AMT ACTR8 ACSS1 AGPAT2 ARG1 ACBD3 AP1G2 AP2A2 ANAPC15 ALS2 AKT1S1 ACSF3 CCR7 ADCY4 ATP11A AIMP2 ANKLE2 ANGEL2 ANKH ALG9 APC2 ARL6IP1 ALG5 ADIPOR1 ACTR6 AMIGO2 B3GNT5 ANGPT2 APPBP2 ADAT3 AGAP1 ARPC1A ADRM1 ALOX12 ADGRG1 ABHD2 ALDH5A1 ADH5 ADAMTS1 AP1S3 ACOT9 ADAM23 AKR1A1 AMIGO1 ASPRV1 ADAM15 ALDOC BLOC1S2 ARHGEF4 APC ARIH2 AKAP1 ACAP2 APOBEC3A ASTN2 ACAT1 ADPRM ABI3 ACBD4 AGBL2 ADAM22 ACTN4 ACP6 AMFR ASB9 AKAP9 ARHGDIA AJAP1 ABCF2 RAB8B ARHGAP11A ALDH7A1 ALDH6A1 ACOT8 ADAM10 ACTR5 ASIC1 ADIPOR2 AKTIP AHCYL2 AKAP7 ARHGAP44 ARHGAP31 AGPAT4 ACAD10 ALCAM ARID3B AKR1C3 ANXA1 ALG13 ARHGAP15 ALKBH5 BMF ANAPC1 ADORA2B ACBD5 ACADM AIFM1 APBB1IP AK3 ACTL6A ACADS ABTB1 ADAMTSL4 ANK3 BTBD10 MAPDA ACKR3 ACVR2A ACYP2 ABHD5 AGGF1 AFF4 ACTR1A
Column: BLOODA_ADV-2025-015894-mmc3.xlsx-Gene_Sets-Unnamed_5

Genes (435): ADAM17 ARF3 ANAPC1 AMT ARMC12 AGA AKAP6 ANKRD31 AMZ1 ANKS1A AK2 ALPK2 ARFGEF2 AKAP8L AKT2 AKT1S1 AQR AIF1 ARF6 APBA2 ADCY7 ADAM23 ADAM28 AIG1 ALDH1A1 ARGLU1 ACSL1 ARG1 ADHFE1 ADCK1 ANP32E ANKRD13C ALG3 ADAM8 APPL2 AP5M1 AGO2 APOL1 AFG3L2 ADRM1 P2RY13 ATP2B4 AMN ALDOC ACCS ALYREF ADPRM AGAP1 ADGRE5 ANXA1 ATN1 AGFG2 ADAM10 AMDHD1 AGO1 AGL ARID3B AFF1 ACSS1 BCAS1 ADAP1 AGPAT3 AZI2 ALG8 ARHGEF18 ALG2 ATP1A3 ANO10 ANLN ARL6IP4 ANKLE2 ANKFY1 AKR1C3 AQP3 AGPAT2 ALDH6A1 AGTRAP APOBEC2 AP2B1 AGPAT1 ANGPT2 ACAP2 ARRDC3 ANKMY2 AJAP1 AKIRIN1 ADORA2A AP1G2 BID ATF5 AMPD2 ALDH16A1 AGPS ATF6 AHCTF1 ATP6V0C APOBEC3G ANXA6 AKR7A2 ACVR2A ANGEL2 AIM2 AEBP2 ADO BKGD ANKS6 ANKRD13D BASP1 ADAMTS6 ANO6 AHCYL1 C19orf44 ADAT2 ATOX1 ALDH5A1 ADSL APLP2 ADAMTS10 ARHGAP10 ASL AHCYL2 ACTR10 ACACA AIFM2 ADAM9 ANGEL1 ARHGEF39 ANKRD52 ACSL3 AKAP8 C12orf42 ANKRD50 PLEKHM3 APEH ANKRD17 ACTR1B ANAPC2 ABI1 AKT1 ALG5 ALG10 AP4S1 ARHGEF10 PPP2R5A ANKRD42 B3GLCT ADI1 ANKS3 API5 ASF1A ASF1B AKAP7 AIFM1 AEBP1 PSTK AMD1 ARHGAP44 ACTR3 ALDH2 CASP2 ANAPC7 ADARB1 ANKRD28 AGGF1 ALKBH3 ATXN7L2 BUB1B ARHGEF3 APP ADA AKTIP AKAP1 ARHGAP4 ADGRE1 ARRB2 ACSL6 ANKRD54 ANGPTL6 ANKRD44 AGAP3 ANKRD33B ANKEF1 ANKRD12 ATP5F1C ANP32B ASAH2 AKIRIN2 ADCY3 ARHGAP17 ARHGEF10L AP3S1 APC ARL4C AP1M1 ACTR1A ACLY ALDH3B1 ALKBH8 ADAMTSL4 C19orf12 CHLSN ANAPC16 ANAPC4 ARIH2 PDLIM2 ANXA2R ARHGAP45 ARHGEF11 ALOX5AP ADD3 ANKRD40 ARAP2 AKR1A1 AGK ALDH18A1 ACRBP AP2A2 ACAP1 ADGRE2 ALCAM ARHGAP26 ADTRP AKAP17A ARHGDIA ADIPOR1 ALDOA ARHGEF1 AGPAT4 AGRN ALOX5 AKR1B1 AKNA ALOX12 ACO2 ALG14 ARHGEF28 ACTR3C AKR1C1 ARPC5 ANKLE1 AHNAK ALG10B AMMECR1 ADRA2B ACTL10 ADA2 AP3M2 ANKZF1 AHR ANXA2 ADAM22 ATG4C ALAS1 C3orf18 ALDH7A1 AHSA1 ADAMTS1 ACO1 RAPGEF6 ARHGAP11A C2orf92 ANKRD39 ANKRD37 PROCR AK3 RNF19B DCPH1 ADK ACVR1 AKT3 ACVR2B ATXN7 ALKBH1 BHLHE40 ANKH ALDH9A1 ANAPC10 ACTN1 APBB1IP ADAT1 ACY1 APPBP2 RAB9A ATG7 ADGRG5 ANK3 ATF7IP ANKRD36C AIMP2 ATF3 ASTE1 AP2S1 ARL10 ATP6V0D1 ADD1 AKAP5 PCGF6 ACOT8 ANKRD16 ADIPOR2 APOL6 ARC ANAPC5 ANKRD27 ANXA5 CBX2 ATP8B2 ACTA2 AGPAT5 ARL5A ALG13 BACH1 ADM ARHGAP5 ALG9 AMZ2 ARMCX5 ASGR2 ATG2A ARMC10 ADCY9 ACYP2 ANK1 ALDH3A2 AHI1 ACP2 AMDHD2 ANP32A AREG ADGRL1 AP5S1 ARHGEF2 AGFG1 ARHGAP21 ATP10D APRT AIP AFDN ALKBH5 ANTXR2 ATXN1L ACOX1 AP2M1 AK9 ALS2CL ACYP1 APOBEC3B ACP6 ALKBH4 ARL4D APOO AKAP13 APAF1 ACKR3 ABLIM2 APOBEC3C AGO4 AMOT ADPRH ACP5 ALAD QTGAL AP1S3 ACTR3B AP5B1 ARMC2 AKIP1 ALDH1B1 AMN1 B3GAT1 APEX1 ANKRA2 APBB1 ACSBG1 AP2A1 AKAP10 ALG12 ASB13 ALDH4A1 ACP1 AGTPBP1 AKAP9 ADPGK ADAM19 ACTN4 AMACR APOBR ADORA2B AMIGO1 ANXA4 AFAP1 ACAT2 AMIGO2 ANKRD6 AQP11 AIDA ALS2 AUTS2 ADRB2 ARFRP1 ARPC2 ACTR6 ADGRG1 AK5 ALKBH7 ACTL6A ARHGAP25 CBX8 ARHGEF12 AFF3 ANKRD49 BAZ1A ACVR1B ATF4 ADAR ARRB1 AHCY ATAD5 ARL5B AMPD3 AEN AP3B1 ASB3 ANAPC15 ALG6 AFTPH PSMA6 ADGRA3 ARL4A ACOT13 AXIN2 ACTR2 APOBEC3A ACTG1 ALKBH2
Column: BLOODA_ADV-2025-015894-mmc3.xlsx-Gene_Sets-Unnamed_6

Genes (462): ALDH9A1 AGFG2 ARRDC3 ATP6V0E1 ACAT1 AP2M1 PSMG2 ARHGAP21 ACSL5 APBB1 AP2S1 ADORA2B CA11 ARHGEF2 AGO1 ALG14 ASCC2 ARRB1 ARSD ADGRV1 AGO4 BATF BCO2 ASTN2 CCDC7 ARHGEF1 DCPH1 ANAPC5 RGS10 ATOX1 ANKRD36C AGPAT1 ARL14EP ATG4D ANAPC1 AGK BEX1 ALDH1B1 ANLN ALKBH5 ALAS1 ARAP1 ACP5 ANKRD17 AMPD3 APOO ATG9A BIK AP1B1 ADGRL1 APOL2 BCOR ARL4C ATP2B1 ARID3B ALKBH6 ALDH3B1 AKR1C3 AGER ARPC5 AP3S1 ACP6 AMT APP AKAP13 AP5M1 APOBEC3G AP1S2 ADTRP ASPM ALYREF ASF1B ALDH18A1 ARFIP1 ALDH6A1 ACP2 AKAP7 APOM BIRC6 ATAD2B RNF214 ATG101 AGO2 ARHGAP12 CCDC144A ADNP AQR AGBL2 PEX2 ADAMTS10 ANKRD54 CD38 ARAF ASAP1 ARHGDIB ARHGAP4 ARHGEF18 ANKS6 AIM2 ARHGAP19 APPL2 ANKRA2 AGPS PLIN4 ALKBH1 ANAPC15 ANXA6 AKAP9 AJM1 ALKBH3 AGAP2 APOL6 AP3M1 AKR1E2 ALAS2 ADIPOR1 ASTL AHNAK AFF1 AREG AP3S2 ADAM28 ARHGEF9 ALDH1A1 B2M ADAP1 ARID3A ARL6 ABTB2 AUP1 ALDH5A1 AGGF1 AIFM1 ANKRD44 AUNIP ANXA5 ACO1 AKAP1 AK5 ARHGAP24 BCAS3 ANKRD10 ALDH16A1 ARF6 CCDC112 AP1M1 APOBEC3A ASXL2 PAPOLA ARHGEF37 ATAD2 ARC ATF7 ALDH2 APBB3 ACTR1A ANKHD1 APIP APBB1IP ADM ARVCF APOBEC2 AKT1 ADAT2 ANKIB1 APOBEC3C AOAH ANKZF1 ANKRD26 AFMID ARID5A ALOX5AP AIDA ARHGAP33 ARHGEF11 ARF3 ADGRB2 ASXL1 ADGRE1 BBS7 ANXA7 ALCAM AP3M2 AFG1L AGAP1 AKIP1 AMZ1 AVIL ACVR1C AKAP10 ATN1 ADA2 ATP6V0D1 ARRDC4 ALDH8A1 ACTN1 AGA ATG5 ARHGAP11A AGAP3 AKAP5 ADAM8 ARHGEF7 ALAD ANP32A AGPAT3 ARGLU1 AMMECR1 ARAP2 AGPAT4 AHCYL2 ANK1 ARHGAP18 APEX1 ARPC4 ALKBH2 ALG11 ALG9 ARHGAP31 ANKRD55 ARHGAP5 AQP3 ADGRE2 ALPK2 ARSK ARHGAP35 AP4S1 ACTR3 ADPGK ASCC1 ADSL CAMK2D ARFGAP2 BCAP29 ARL2BP ADHFE1 ANAPC11 ASPH ANKMY2 ANAPC16 ALOX12 ARHGAP15 AMDHD2 ANAPC13 ADGRG5 ANK3 ANGPTL6 ARHGAP10 AEBP2 ANGPT2 ATP6V0A2 AFF4 ADCY7 CAMK1 CALCB ATP6V1G2 PDIA3 AP1AR AKIRIN2 AKAP17A ASAH1 ANKRD27 AMIGO2 ATXN7 BRAP CASP4 ATP8B3 AP2A2 ADI1 AEBP1 ALG1 ALG5 AFTPH ANO10 ANKRD40 ANKRD12 AKR1B1 ADPRM APLP2 ARMC2 AP5S1 AP1G1 ADCK5 AMPH ANAPC10 ASAH2 ADCY9 ADGRE5 AKAP11 AP1G2 AKAP3 BARD1 ALPK1 AP1S1 ALG10B ALG10 ASL ALDH4A1 ATP11A ALS2 AHCTF1 ARRDC2 ACOT13 CBX2 ATG16L2 BSPRY ARMCX1 ALG8 AKT2 AIG1 ALG6 AGRN BBX AKR1A1 B4GALT5 BAD ALDOA C2orf42 ANKRD13D AGPAT5 AMPD2 ARL10 C1QTNF6 ATAD1 ACVR1B AKAP8 ADAM9 AKT3 PPP4R2 ARFGEF2 ADAM19 ACSL6 ADNP2 AIMP2 ATP7B BCAT1 ARHGAP9 APBA2 ARL1 APLF ASB13 ATP1B1 BBS2 ADD3 ARHGAP32 ALG2 ATF7IP2 AK9 AMBRA1 AGFG1 ARF4 APOBR ARG1 ADCK1 ARMC6 AIF1 ANKS3 ANXA9 ARL5B BAIAP2L1 ANKRD28 AMMECR1L ANKLE2 ANKRD42 BEND4 ACSL1 ARFGAP3 AGL APOL1 AREL1 C9orf85 ANXA1 ADH5 CAT AMOT RANBP9 ANKH PSEN1 ANKRD13A ADK ARID5B AIMP1 ARCN1 ANTXR2 ARPP19 AMZ2 ASH2L ARG2 ASB2 ADAT3 PDCD5 ADAM12 AHCY ANKRD11 ATP8B4 ARL4D AFDN BTBD19 ANKRD6 B4GALT7 ANKDD1A APOOL CAPG ARHGEF28 ANKRD49 API5 AK2 ADRB2 ALG13 APC2 AP4E1 AHCYL1 ANKRD33B C16orf46 AFG3L2 PUM2 ARF1 ALMS1 ADIPOR2 ARL8A ANGEL2 ALDOC AHR ADD1 AQP9 ASF1A APBA3 AK3 B3GNT5 APTX ALDH3A2 C16orf54 ARHGAP25 ARHGEF40 ARMCX2 ADM2 ANKRD37 CCR10 ATP23 AIP AHI1 ATAD3B AKAP8L ADAR ASH1L ANXA2 AK1 AKNA ACSS2 ATP2A2 ANXA4 ASIC3 B3GNT2 AGTPBP1 AGPAT2 ASPSCR1 ACE ADORA2A ANKLE1 ACSL3 ATP5MC2 ALKBH7
Column: BLOODA_ADV-2025-015894-mmc3.xlsx-Gene_Sets-Unnamed_7

Genes (490): APOOL ALG11 AGBL5 ATG10 ARHGAP32 ANKRD27 AP1G2 BCL9 AKAP13 ALPK1 ATP6V1G1 ANKRD9 BAX B3GAT2 ADGRL1 ATP5MG AMPD3 ANKS3 ASB9 ARL2 ASGR1 ARSG ANK1 ARL4A ARHGEF12 ALG5 MYB B3GLCT ACTR6 ATP11B ATF7IP ANKRD44 ALOX12 AKT1 ANKRD54 BCL2L14 AGFG2 ARIH1 AEN ANGEL2 ANKRD12 ATP13A2 ALG2 ARHGAP19 ARRDC4 RASD1 ANKRD36 APEX1 ANKIB1 ARHGAP18 BCL7C ARID5B ANKRD49 APPL2 ADAM22 AMMECR1 ARHGAP24 ANKRD50 ARHGEF40 ARHGAP35 B4GALT3 AOC2 ATG9A ANKRD33B ACP6 AQP9 ARSB ARL5B ALS2CL BCKDHB ALPK2 ANPEP ATF7IP2 AMPH ARPP19 AHNAK AQP3 ATP5F1B BFSP1 AKR1B1 ARHGEF5 ASF1B ALDH9A1 ANKRD23 CABYR APAF1 AKAP1 ARID1B ARCN1 ALDOA AKIRIN2 AGPAT1 RPAIN ARSA APPL1 AVIL AIG1 ARL4D ARFGAP3 ATAD5 ANKS6 BACH1 ALYREF ATP5MF ALDH3A2 ALDH2 PCMTD1 ANXA1 PDS5A AGFG1 AKNA ALKBH6 AKAP8 ARFRP1 BIK AKAP10 AKR1A1 ASCC3 CDCA8 ADD1 ALKBH4 ARL3 ALAD AGBL3 CDC42EP2 API5 AKTIP ATP2B1 ARHGEF7 ADAMTS6 AEBP1 ANGPT2 AKT3 ATP6V0E2 AP1B1 ASH1L APEH ATP8A1 AP5Z1 AREL1 CA5B PUS7 AKAP9 AMPD2 ANKRD17 APPBP2 AURKAIP1 ARPC1B ANTXR2 ASCC2 ALDH3B1 APOO AK3 AKR1C1 ACSL3 ARID4B ATP13A3 AREG ADCY7 AGTRAP BAG1 CCDC81 AP1G1 ADRB2 BCAP31 APBA3 AOAH ALDH16A1 ARMCX1 AIFM1 ATF5 APIP AP3M1 APBB1IP ATG3 BCL7A ALOX5AP ASAH2 ANKRA2 PSPN ARHGAP25 ATP1B1 AGK ADGRE1 ATAD2B CATSPERT ADH5 ARMC5 ANKDD1A ANXA6 APOL2 ALDH18A1 ANKRD26 ALDH7A1 ASIC3 ANKLE2 ARNT ANAPC16 ATP5MC1 ARMC7 ASTE1 AKR7A2 ARIH2 ASAP1 ASRGL1 ALG8 B2M ANO10 APLP2 ARAP2 ARMC1 ARRB1 AFMID BRAT1 AFG3L2 ACSL5 ATP6V1C2 ARL14EP APOBEC3A ADCK1 CCDC15 APOL1 ALAS2 AFF3 AGAP1 ARID3B ANAPC13 ARID1A ATP5IF1 ARAP1 ALKBH7 ADD3 APOBEC3G ANAPC1 AP4B1 AIMP2 AKAP3 ATXN1L AKAP8L ASCL2 ALKBH1 ACLY ARHGAP5 AMN1 AIP ANKRD10 ANO8 ALG9 ANKRD52 BET1L ATG2B CAV1 AMT ARHGEF2 AP3S1 ARMC2 AKR1E2 ATP10D ADGRG1 AGPS ARL6IP6 AP4E1 BCL2L1 ARL2BP PDE6G AGPAT2 BRD7 BTLA ATP6V0A1 AKIRIN1 AGMAT BID ARHGEF28 AP2S1 ANKH ARHGAP4 ACTL6A ANKRD28 ATP7A C1orf50 ANO6 ASXL1 AKAP7 ATOX1 AGRN AFF1 ADIPOR2 AURKA ARFIP2 AKT2 ARHGAP12 BCL2A1 ADI1 ATPAF2 ADO ARMCX4 ANLN BCAT1 ANGEL1 ADORA2B C19orf12 ASNS ANKZF1 ARHGEF10 ANAPC7 AGER ANKRD6 AMIGO2 AGBL2 AP2M1 ATP7B AGAP2 ATP2A3 CDYL2 AMDHD2 APTX CCS ANXA7 ANKRD55 AGPAT5 ALKBH5 AKT1S1 ARF4 ARHGAP21 AMZ1 PLIN5 ANP32B BASP1 ATP6V0A2 CBLN3 AMACR AK2 ALAS1 AMZ2 CASP4 ANKRD13D PRDM1 ALG1 ANAPC5 AKAP5 APC2 ARHGEF6 BCAP29 AP1S2 ANKRD11 ASNSD1 ANAPC4 AGL ARF6 ANKHD1 PSMA2 ATG14 AMIGO1 BCR ARG1 ARMC10 CCR5 ARRDC1 AHI1 ARHGAP45 ASB8 C10orf143 ANKRD37 ATG101 ATIC ALS2 ASCC1 ADM ATP2A1 AFTPH ASAH1 AIF1 APOL6 ARL10 ARL15 ARHGEF11 ARFGAP2 AHCYL2 APH1A ARRDC3 CDC25C APEX2 AFG1L ALG3 ATF6 ARMC6 ALCAM CASKIN2 BBIP1 AK1 ARL8A ARHGAP9 ARHGEF3 ARMCX3 BCL10 CCNG2 AZIN1 ATP5PO ADNP APRT AKIP1 ATP6V1F ANKRD40 ARHGEF26 ARL8B CCDC157 ATF3 ATP23 ANAPC2 ARHGAP33 APBB1 ASB13 AP5B1 AGPAT3 ATP6V0D1 ARL1 APOBEC2 AHR ALDH5A1 ADGRG5 ANAPC10 ALMS1 ARHGEF1 ARPC5L ASB2 ADPRM AIFM2 CCDC124 ANP32E BCAS3 BLM CD163 VMA22 AGO4 ATF1 ALDOC ARHGAP31 APP ALDH4A1 ARHGAP30 AP3M2 BYSL BTBD19 AP1M1 AP1AR ARL5A ANKS1A ALDH1A1 ACAA2 CATSPERG C19orf18 ANXA9 AP3D1 ANKMY2 ACY1 APOBR ADGRE5 ADK ATMIN ASPRV1 ANXA5 AGPAT4 AGO2 ACTR1B AK5 ARFIP1 PIGV CACNB2 ADPRH ARHGAP26 ANKRD13C ANXA4 ATXN10 AFF4 AGTPBP1 ARHGDIA ARG2 ATP6V0C ANKRD13A ARF3 ATP8B1 ANXA2 AP1S1 BIRC6 AP1S3 ARHGEF9 ARID5A ARRDC5 AFAP1 ARHGEF4
Column: BLOODA_ADV-2025-015894-mmc3.xlsx-Gene_Sets-Unnamed_8

Genes (515): ARHGAP1 AP1G2 APRT ATG16L2 BLK ARHGAP30 AFAP1L2 ASB14 RHOC BIRC3 ATP5MG ARID5B APOL1 APOL2 BMP2K ATF6 BARD1 ATP5PB AIMP1 CDK20 ANAPC11 ARMC10 AHCYL1 ATXN7L1 ARID1B ALG11 ASCC1 ARSB BLOC1S2 ANKRD46 ARFGAP3 ARMC1 CDT1 ATP10D ARL6IP5 ARHGDIB CD163 ACSS1 ACTR6 C2CD2 AP1AR AKR1A1 AKAP7 ALS2CL ARL4D ANTXR2 AQP9 CCDC92 ASB13 AKAP6 APMAP ATXN1L APOO AGO2 AQP3 BAK1 APOL6 ATP1B1 CCDC38 BCAS3 ANKMY1 ANAPC16 CALHM2 AIM2 CCDC154 ATG4D C12orf75 ATP6V0A1 ARFIP1 AMBRA1 ARIH1 APBB3 CA11 ARL13B AGAP1 ASNSD1 ATXN2 ATP11C APIP ATP1A1 ARID3A BET1 ATP13A3 AGMAT AURKA CFAP45 ANKRD6 B2M ARHGAP17 ARL6IP6 ARAP1 ATAD3A ASPRV1 DCPH1 AREG ARSK ARHGAP32 ARHGAP33 CBX5 ATP5PF ARHGEF6 ANK1 ATP8B4 ANXA1 BUB1B ARRDC3 BCL3 ARMCX2 ALDH6A1 ANAPC15 ASH1L AP2A1 ADCY7 ASPH ALKBH5 ATP6V1G1 PFN1 BCL2A1 ALAS2 BAP1 AGPAT4 AP3S2 C1orf54 ANKZF1 BTG2 CDH24 C12orf57 AHCY ATP5MC1 ATG101 AREL1 ARAP3 AGO4 BRAP ANKRD28 ANAPC10 ASAP1 ATOX1 APOM ATP5IF1 ALAS1 ARSG AUNIP AFF3 ATF4 AKTIP AGPS ARL14EP APPL2 AP1M1 ASF1B BCL2L2 ANXA2 ATF3 ATG14 ARF6 ARL15 BTD ALOX5AP ARHGAP31 AKR7A2 ATPAF2 AP2A2 AP4M1 ADD3 ARHGEF40 AP3D1 ARHGAP15 ASPSCR1 ARFRP1 ANK3 ANXA5 ATP5F1A BCL7A ANO6 ATP8B2 AMT APLP2 APEX2 ANKRD22 ARHGAP18 ARHGEF1 PUSL1 CCDC50 ATP1A3 ATP9B AMMECR1 ATP6V1A ATG4C ARMCX1 C5 ATP6V0D1 CD74 AFAP1 ARMC5 AMDHD2 ARHGAP5 AIFM1 ARHGAP24 ATP5PO PSRC1 BCLAF1 ANKRA2 ADRB2 AKAP9 ALPK1 AUTS2 APBA2 AP4B1 ALKBH2 ALKBH7 ATRN ASPM AMD1 ADAMTS6 AMACR ASNS ARHGEF3 PSMA6 ALDH1B1 AMFR ACOX3 ATIC CACNB3 ARF1 BCL2L11 ANKRD13D ARHGAP9 BTF3L4 ATP9A C5orf22 ANP32B ANKHD1 BRI3BP ASPHD2 AGGF1 CCT2 ALYREF ASXL1 AIG1 ANXA6 ADGRG5 AMZ1 ANKLE2 BAG4 ALMS1 AP1B1 B3GALNT1 AKT1 AGER ARID4A ALDH3A2 ATL2 ATE1 APOBEC3B ARHGEF39 BSPRY ALDOC ANAPC2 ARMC12 AMN COXFA4L3 CHLSN ATP6V1E2 BASP1 ALDH16A1 ARHGEF2 CASP10 ALDH4A1 BEX1 ARHGEF26 BRD9 AP1S2 APPL1 AHI1 AP1G1 ALDH9A1 ANXA7 BBS5 ASAH1 ANKRD39 ARHGAP4 ATP6V0A2 AKAP1 BIK BZW2 ATP2A2 ALG1 AVEN ANP32E AKT3 ANO10 ANPEP BEX4 APBB1IP PDLIM2 ARHGAP21 AZIN1 AKAP13 QTGAL ARMCX5 AGRN BAZ1B ANAPC5 ATAD5 ARHGEF9 ALG9 ASF1A AGPAT5 PDIA3 ANKMY2 ANAPC13 ARRB2 ARL2 BMP1 ARPC5L RPL28 ARFGAP1 B3GNT5 CA1 ANKRD55 ANXA11 ATXN7L3B ARPC1A AZI2 C15orf62 AKT1S1 ARID3B AGAP3 ALG8 ANKRD12 ANKRD36C ANKRD40 AP3M2 APAF1 ARHGAP11A ATP11A AMMECR1L API5 ADNP2 ATP2A3 AK5 ARF4 APC ATP6V1C1 ANKRD17 AMPD2 ALG6 ANKRD11 AKAP5 BACH2 AKIP1 ARHGAP8 ATP6V0B APH1B ANKRD13B ANGEL2 AK1 ATF7IP ARAP2 AGTRAP APEX1 AJM1 ARL5B CCDC157 AP2M1 C19orf38 ANGPT2 AFG3L2 ALDH18A1 ATP2A1 CSF2RB ATG5 ARPP19 ATM APBB1 ARID4B AP3M1 PRDX4 ANKRD26 ARGLU1 ALG10B ATXN7 CACUL1 AP4S1 ARL3 ANAPC7 BABAM1 APOLD1 BBS4 AP5Z1 CCDC112 ATAD1 AFDN APP APBA3 ATP2B1 BCL10 AGK ASB2 BCL11A BATF AKAP8L ARHGEF7 ANXA4 BCAT2 AKR1B1 ALG14 ASCC3 AGTPBP1 B4GALT1 AP2B1 ARID1A ATXN7L2 DORIP1 ATG3 ANKRD13A APOOL ATP6V1E1 PIGW ALOX5 ANXA9 AHR ARIH2 ARFGEF2 ALDH1A1 ANKH ANP32A ARRDC4 AP1S1 APEH ATP6V1H BAG2 AHNAK ARL2BP AGFG2 AKT2 ARMC8 AMPD3 ATP1B3 ASB3 BCL2L13 AK3 ALAD BCAT1 ARL5A AXIN1 AP1S3 ARL6 ARHGAP19 ARF3 C1RL AP5S1 CDHR3 AIP AP2S1 AXIN2 CCDC102A ARL6IP4 ARFGAP2 BTG3 AOAH ANKRD10 ARL8B CD109 ARPC5 ATP6AP1 ARHGEF11 BACH1 APPBP2 AMIGO2 BRD8 ARID5A ARHGAP45 ARSA ATG16L1 ANKS1A ARMC6 ALG2 ANKRD44 CBX8 AKIRIN1 ANKRD33B ALDH3B1 ARL4A PLK4 ACTB ALG5 AP3B1 ADK B3GALT6 ATP5MC3 ALCAM CCT6B AKNA AFF4 BBOF1 ARL4C ALDOA ASCL2 ANKRD50 ATP5F1B AQR ARHGAP35 C14orf93 ANLN ATF7IP2 ARV1 AUH AKR1E2 ARHGAP25 ATP5MF AIMP2 ATN1 AGPAT2
Column: BLOODA_ADV-2025-015894-mmc3.xlsx-Gene_Sets-Unnamed_9

Genes (530): ATP2B4 ATAD3A C3orf52 ARL5A ARL6IP1 AKIRIN1 AP2S1 BEND4 BAIAP3 ARPC5 ANXA1 ASPM ATF7 CLTCL1 CCDC146 BLMH ALDH7A1 ARHGEF26 ARHGAP32 ARF1 ATL3 CD2 AMIGO1 CAMKK1 BTN3A1 ATP5MC2 APOL2 ARF4 BCL2L1 BRWD1 BNIPL ASB8 ANKH CACNA1C RRP12 ANKFY1 ARHGAP11A ANO8 B3GAT2 ALDH3B1 CAPS2 ATG7 CFAP54 ATP6V1G2 AKAP13 ATF3 ARID2 APIP BAG2 CCDC9B ARL10 ATXN1 ASTL ATPAF1 RAB11FIP4 CD59 CCDC184 CLSTN1 ARID3A ASCC1 BAZ1A BCL3 AMACR ANKRD37 AZIN1 ANP32E ALG6 APOBEC2 APRT BAK1 AKAP1 ANKRD46 RHOH AP1S3 ANKRD50 AP1G2 ATAD5 ARMCX4 ARRDC4 ARSA AMPD3 B2M BASP1 AKAP5 APOL3 B4GALT7 ALDOC ARHGAP35 BLZF1 ATP6V0B ATP10A AMPD2 CEP152 ANO10 ATP5MC3 ASNSD1 APOBEC3A ATP2B1 BCCIP ATPAF2 ARHGEF6 ALKBH1 ANKRD49 ANAPC15 C21orf91 ASB9 ASCC3 ARV1 BKGD ATF6B CCDC181 ARHGAP9 APOLD1 ARHGAP27 ARHGAP26 ATP8A2 ALDH1B1 ATP10D ARID3B AGPAT2 CXCR4 ALG3 ATF5 ANAPC16 ANKRD13D ASB7 AP4B1 ANO6 AHDC1 AHCTF1 C12orf43 ATP6V1A ATP5F1A AKAP8L ALOX5AP BCL7B BCL2L13 AREL1 AMIGO2 APH1B C4BPB ANKRD28 APOL1 ARID5B C1orf174 ANP32A PLPP5 ATP6V0D1 B3GNT9 B4GALT3 ATP7B ASAP1 ATG12 BAP1 ATG5 APAF1 ANGEL2 BAMBI ARRDC3 ARHGAP21 C19orf25 AFG3L2 C3AR1 ATP6V0E1 ACSS2 APLF ARID1A ATF6 BAIAP2 ARMCX1 AMMECR1 ASAH1 ASTN2 ANAPC11 ARL4C BEST1 BNIP1 ALG11 ALOX12 BBS2 ARIH2 ANXA2 ATG10 C4orf46 ASRGL1 CCNL1 CALB1 CCDC9 ATP5PO ATXN7 ARF5 ANKS3 BICDL1 ARL1 AK3 AGPS AMMECR1L ATP2A2 ALDH18A1 AMFR ALG5 BDH2 ATG4B CDC42EP2 C1QBP BCL11B ATP6V0A1 ARHGEF3 BABAM1 CHST12 AKR7A2 ARRDC2 ARHGEF11 BIRC5 CASP8 AMZ2 BRSK2 ARMC8 ASPSCR1 AGFG2 ASMTL ATG13 ARCN1 ATP8B4 ATP5PF ALG9 AP3D1 BICD2 APLP2 CALHM6 PRMT2IP PFKP ASL C12orf75 AP3S2 ARMCX5 ATP2A1 ATG101 ARL16 PRRG3 AURKA ANKLE2 APOL6 APBA2 ANTXR2 AMN1 CAMK2N1 ARRB2 ARRB1 BSG APEX1 ATP5IF1 PHF6 AP4M1 APOOL ARID4B BCL2A1 ALPK1 BUD13 ALDOA ATP5PB ARL2 BCL9L AP5M1 AURKB BUB1B BLM CDKN2B AP3S1 BCS1L AUH ARAP2 ASIC3 ALS2CL ATP5F1E AHR ANKRD10 AP1G1 APPL2 BLVRB AKR1C3 ATP5F1C C12orf57 BCL2L14 B3GNT8 ASH2L ATXN1L ARL4A ALPK2 ANKRD33B BIRC3 AP1B1 ANXA4 PIK3AP1 ATG14 ANKHD1 ARSG AP1S2 BTBD3 BARD1 ARID5A ARHGAP1 ARG2 ATN1 ATP1B3 CAMKMT CBFA2T2 AK2 BBS10 AK5 ATP6V1G1 ATP8B3 BRICD5 ANKS1A AKR1A1 AP4E1 ATG16L2 B3GALT6 NSD3 BIN2 AQR ATP13A1 ARHGEF40 ATXN3 AKT3 BOLA3 ASPH ANAPC4 ARHGAP17 CGN ARHGEF10 B3GNT2 BCR AP3M1 AMD1 BCL2L11 ANKIB1 ARL4D ANKS6 AIF1 ANGEL1 PTPN18 ARL6IP4 ASB2 AHI1 ARHGEF12 ATAT1 APOBR C12orf42 BAZ2A PSMG2 AGPAT4 APOO ASXL1 ALG14 ATP1B1 ADIPOR2 ARHGEF39 BRD4 ARNT AIP BLK APPBP2 ANAPC13 ARMC2 ASGR1 BCAP29 ATP6V1F ATXN7L3 ANKRD6 AP5Z1 BCL7C ATP23 ATOX1 C16orf46 CD36 BCAR3 AP5S1 AQP3 AGTPBP1 AMBRA1 ALDH6A1 AMN ARHGAP24 ALG10B ATP6V0A2 AHNAK AVEN CDC7 B3GALT4 BBIP1 AGAP1 ATF7IP ATP5F1D BAG4 ARHGAP33 RMP24 BPHL ARFIP1 ARFGEF1 AQP9 APEX2 ARHGEF18 ARHGAP5 APC AOAH ALKBH7 BACH2 BID ARHGEF4 CC2D2A ANAPC5 ATP6V0C B4GALT5 CD48 BAG1 BACE1 BAZ1B ARHGAP45 ADD1 B3GNT7 BATF APBB1 AIFM1 ARFGAP1 ARHGAP19 AFF1 ARID4A PF4 B3GLCT ANKMY1 ATP5MF ARHGAP31 ARIH1 ANLN ALCAM ADRB2 ANAPC2 ANKDD1B AMDHD1 CBX2 BIN1 C1orf21 ARFRP1 BCOR ARL13B ARGLU1 BEX1 BEX3 ATG9A ANXA6 AUP1 ARMC1 AKAP9 AP3M2 ANPEP AKR1E2 C5 ASF1B ANXA5 BCL2 ARSK ALDH3A2 ASB6 ARL11 ASIC1 BCKDK API5 ARHGEF10L ARHGAP25 BEX4 ALOX5 AP2A2 ARPC1A BANF1 APOBEC3B ARMC5 AKT2 ARFGAP3 B9D2 BNIP3 ANXA11 ALKBH5 ANKMY2 CANX BCKDHA AKAP11 ARL6 AGFG1 ANAPC1 ATP6AP1 AMOT BMP2K ATG2A APBB3 ARL8B AZI2 ASNS BIVM ARPP19 AIMP1 ARAP1 CENPQ BCL11A CCDC73 ATM ARL2BP CD109 DORIP1 BRIP1 ACVR1B ASCC2 BRIX1 ARF6 ARL14EP BCLAF3 ARMCX2 BAG3 AKR1B1 ARHGAP4 ATP6V1D ARPC5L APPL1 ANKRD13B ATP5MG ATP13A3 APP ATP5MC1 CDKL2 ANXA7
Column: BLOODA_ADV-2025-015894-mmc3.xlsx-Gene_Sets-Unnamed_10

Genes (521): AP1G2 BEX2 PGAM5 ATXN1L ATP5PB ARPC5L BORCS8 PNPT1 BST2 C1orf198 CD151 ARHGEF9 ATG5 APOL3 CDC42BPG APOL6 ANXA2 ANKRD44 CHLSN ASF1A BCL2 ARFGEF2 ATP10D ASB2 ARV1 ANXA4 BPTF HDIP1 BAG5 ARID5A CD8A ARL5B BLOC1S1 BCOR BACE1 BLZF1 AP4S1 ARF5 CAVIN2 C1GALT1 AMMECR1 ARF3 BCL11A AP1B1 ARL2BP ATRX C1orf216 AMPD3 APC C2CD2 C19orf18 BAZ2B C1R AOAH ARSD BMPR2 APTX BCCIP ALG9 AURKA AVEN BAP1 ATP11A C15orf40 ATF2 ADNP APOL2 ANKS6 BAX PSPN AURKB AP1S3 ASB9 ATP6V0E1 BACH2 CD70 C1GALT1C1 ARC BCL2L1 ARHGAP30 ANAPC16 ARPC1A CUBN ASAP1 API5 ATP5MC3 BCL10 ATG4C ATXN1 ANXA9 ATP5MG CD274 ARNT CS CCDC174 ARL6IP6 AK5 BASP1 AP3B1 AGO4 ATP9A ALDH9A1 BABAM2 ANKIB1 ARHGAP18 ATP11C CGN APEX1 ANP32A BNIP3L APLP2 ANKRD13A CARD16 BTN3A2 ATG12 BIRC5 AP2M1 ATL1 C18orf54 BSCL2 APOBEC2 PILRA BAZ1B AP2S1 ARHGAP33 ARAP1 ARID3A CD247 BIN1 ATF1 ATF3 ANKRD10 ANKZF1 ATP1A1 APBB1IP CD40 ARPC1B BRD3 ARL4C CCL3 AKR1A1 ARID1A ARL8A ARMC8 ATN1 C19orf44 ATXN7L3B ANKMY2 C12orf76 ARID5B ATG9B ASIC3 MTNAP1 BET1L ARIH2 BDH1 RNF113A ATM ARL4A PI4K2B CANX ARL6IP5 DCPH1 AKIRIN1 ANKH ARID3B BCAS2 APOBR ASF1B ARHGAP11A ARMCX3 ANK1 CARMIL2 ATP10A ARPC2 ASCL2 AUP1 AUNIP ALDH2 PGCKA1 ARMC2 ARMC5 PSEN1 ASTE1 ATG13 BAD C17orf75 ATP6V1B2 BIN2 CAPN5 ASXL1 CKAP2L ARFRP1 CA2 BOLA3 BTBD3 ATP6V0A2 AQP11 BMP1 BCAT2 ALAD CARMIL1 AHR CAPN3 ARMCX5 ARL8B CABYR ASPH CLEC11A AZIN1 AMN AP1AR AKR1C1 ALDOC CCS AUTS2 ARRDC3 ASB13 ARHGEF2 ACVR2A C5AR1 ARSG ANXA7 ARHGDIB BID C1orf162 ANAPC13 ATP6V1G2 AMIGO1 ATP2B1 C9orf72 ARHGAP24 BSPRY BBOF1 ALDH3B1 AMT CD96 ARL4D ANO6 ALS2CL BMS1 ATG14 CAPN1 ARHGAP26 BCL7C AMBRA1 ALKBH1 ARMC12 BBS7 ATP1A3 ATXN7L1 BAG3 ALKBH6 ARFGAP3 BEND3 ANKS1A AXIN2 B3GNT2 ATP5IF1 ARHGEF12 ATE1 ANAPC5 ALDH18A1 ARHGAP15 AQP3 ATP5PF ARL5A AXIN1 ANXA11 ARGLU1 FERRY3 AKT1 C12orf43 AP3S1 IFI16 APOBEC3B ATP6V0C AP3D1 ARFIP2 AMIGO2 BCL2L11 ARID4B B3GALT4 ATP13A3 CEP250 BRAP AGBL5 ARL1 ATOX1 DCAF1 APBB1 ATP1B3 ATP13A1 CDH24 ATP13A2 ALOX12 ALDOA RAB43 CAMK2N1 AP2B1 C1orf174 ATP5F1A ARMC6 ATP6V1C1 APBA2 ARRB2 ATP6V1D ARAP3 AOC2 BBS9 ARHGAP25 ARHGAP35 CASP3 BLM ANKMY1 ARL13B BIRC3 ARRB1 ATP2A1 ASRGL1 ARPC5 AHCTF1 ASCC1 ATP5MC2 ARL3 BCAP31 CCND1 C3orf52 B3GALT2 CARNS1 BICD1 ARHGAP45 BCO2 BAG2 ARHGAP8 BCL2A1 APOL1 BAG4 BBS1 CAV1 ATMIN ARHGEF7 BEX1 CHEK2 BABAM1 BTG2 ARHGEF11 APP CACNB3 AQR BCR ARHGAP19 ATP11B ASNSD1 ATP23 ATP6AP1 AP2A1 APRT ALG2 AP3S2 ASGR2 BTRC ARCN1 BRCA1 ATP6AP2 BANP CHRM3 ATP1B1 AMZ1 BHLHE40 ARMC10 CDKL3 ASB6 ARHGEF3 PUSL1 ASB1 BCL2L14 ARHGAP5 ARG2 AKAP1 ATF7IP ARMCX2 ALDH3A2 ATP8A1 CALU ANAPC4 ALDH16A1 ANXA1 ANKRD11 BCAP29 ASAH1 BPNT1 ASH1L BCL2L2 APLF ATIC ALAS1 APOBEC3A ATG16L2 AHI1 ATG101 ALCAM BAHD1 ATG7 ATP8B4 ANKRD49 BMI1 ATXN10 ARHGEF37 ANKRD13D AMZ2 BATF CPQ C5 ARID4A B4GALT5 CFAP184 ASPM C9orf85 CCNF BMP2K AKAP8 RMP24 C1QBP ANKRD28 ATP5F1B ARF1 BACH1 RUNX3 BIN3 ATP5F1D ARF6 ANP32E ARHGEF10 PHLDA1 AZI2 ATG16L1 ARPC4 ARL2 ARHGEF6 AP4B1 APOO B4GALT1 ATP6V1A ATG4B ATP5MC1 ARL11 ARAF ATF7IP2 BMPR1A AXL ALDH7A1 ARHGAP21 ANAPC15 ANKRD13C ARMCX1 ATP2A2 AP1G1 BCL3 AUH BANF1 ANPEP ARHGAP31 ATAD1 ARHGEF4 BCL6 BLK ANKRD22 ANXA5 ANGPT2 AREL1 AHSA1 CD36 ARHGAP17 BLMH APIP ANKRD12 BAZ2A BCAT1 APAF1 CCDC24 BCLAF3 BTBD10 ANKRD36C ALAS2 BCL9 BRF2 ANXA6 ASXL2 AP1S2 CCDC184 ATF6 ATP6V1H AKT3 ARL6 ARHGEF28 ARSB C16orf54 BET1 ARHGAP9 ATAD2 BYSL AP5M1 ATF7 APH1B APPL1 CLMB ARHGAP1 AVL9 AKIRIN2 AQP9 CFD BICDL1 C2orf92 ARL16 ASB3 PRMT2IP BAIAP3 CDT1 ANKRD40 ANAPC11
Column: BLOODA_ADV-2025-015894-mmc3.xlsx-Gene_Sets-Unnamed_11

Paper: PMC12305223 (part 1 of 27)
